Paper: PMC4066312
Source: Rummagene, which extracts columns of genes from supplementary tables. Genes are given as human symbols even where the study used another organism, and not in the table's order.

Column: 1755-8794-7-28.nxml--Gene
Caption: and differentially expressed genes obtained using the microarray data were confirmed using qRT-PCR (Table **1**)  Primers used for confirmation by qRT-PCR of the IL1B, RGS1, EGR2, FOXO3A, SOD2 and HIF1A genesIL1BRGS1EGR2FOXO3ASOD2HIF1AGAPDHHPRT1
Genes (8): SOD2, EGR2, RGS1, HPRT1, GAPDH, FOXO3, IL1B, HIF1A
